Paper: PMC8257496
Gene lists read by software from the paper's tables and supplementary files (Rummagene). Names were converted to human gene symbols, whatever the organism studied; row order is not kept.

Column: 41375_2020_Article_1075.nxml--Human-_Mouse
Caption: these data with the list of deregulated genes in our leukemic mice, we found **1**  List of the commonly altered genes, up (right) and down (left) regulated between BCOR−/−DNMT3a−/− LSK mouse cells and Human AELMFGE8MICU1MOB3AMOCS2MORN4MRE11ANIT2NRMNT5C3BNUDT14OSBPL1AOXA1LP2RY14PAPSS1PEMTPEX11GPGK1PHF19PHF20PIGLPOC5PORPPFIBP1PPP2R1APRMT1PSPHPSRC1RANBP17RBMXREC8RPAP2SASH3SELPSGCBSIRT3SIRT5SLC2A9SOD1SORBS3SORDSPAG16SSBP2STAP1SV2ATBC1D16TBXAS1TCEAL1TERTTEX9TLDC1TMEM231TMEM41ATMEM98TOXTPM2TRMT61BTSPAN3TSTD2TTC7BTXLNATYW3UBE2IUBE3BUNGYY2ZCCHC10ZIK1ZSCAN2
Genes (51): MON2, DDHD1, ACSL6, IBA57, CEP76, MAP2K4, BCL6, METAP2, AFF2, EXOC5, CHD7, MAN2A1, MFSD2B, HCFC2, ABCB9, MMP14, ACSL1, FBXW2, MINPP1, MCPH1, H4C9, FAM20B, DNAJC25, CRAT, BRAF, ARF6, KLF1, ASAP1, CHFR, DCUN1D5, ACHE, MAPKAPK5, BAIAP3, CCNY, CLPTM1L, EME2, CAB39, ASNS, UPP1, GPC4, BLOC1S4, ARG1, ACAP2, HIPK3, DRP2, ACBD3, BAZ1A, ARFGEF1, HDLBP, GLRX5, H4C16

Column: 41375_2020_Article_1075.nxml--Unnamed_1
Genes (52): TLCD4, UBE2S, WDR7, USP33, UFSP1, PDZD8, PHF10, STK11, NDUFS1, NCKAP1, RGCC, SSX2IP, REPS2, UGGT1, MXI1, POLG, UBXN2A, OAT, TADA2B, TARS1, RAB22A, STT3B, PPM1D, PDE12, TOP1, POMC, TRIP12, RIN1, UBE2Q1, PLEKHF2, SCYL2, RSBN1, TACC1, PFKFB3, TMEM9B, SLC16A1, SPATA18, UROS, RFXAP, RHOB, TMEM167B, ZDHHC5, OSTM1, MYO5B, SLC25A21, UBA5, NOM1, SMC4, RANBP2, USP15, WAPL, MOSPD1

Column: 41375_2020_Article_1075.nxml--Unnamed_2
Genes (67): INCA1, CPXM1, BEX2, ATG10, HSCB, CAPNS1, DRC4, FBXO16, ANKRD46, DHX30, PIMREG, CCDC28A, KHDRBS3, EEF1AKMT2, CENPT, JKAMP, BDH2, ENO1, ECSCR, LUC7L, CTC1, ARMCX4, LGALS3BP, GALNT11, DNMT3A, ECHDC2, DIPK1B, ABHD14A, ALDOC, LYRM9, CTR9, LRRC36, GOT2, FXYD5, GSTK1, CENPM, MBOAT4, KLHL3, FBXO6, FBXL2, IL12RB2, GCAT, GEMIN8, GTF2IRD1, IRAK1BP1, FABP5, HYAL3, IFT122, EMCN, ELK3, BIVM, HNRNPA1, JAM2, ACCS, LETMD1, MAGED2, DHRS4, APOM, ANXA4, IFITM3, ITGA2, LRRC49, ERI3, AUTS2, EPHB4, FTO, APOO

Column: 41375_2020_Article_1075.nxml--Unnamed_3
Genes (68): ZIK1, NT5C3B, TSPAN3, PGK1, OSBPL1A, TTC7B, UNG, PHF19, PHF20, TERT, SSBP2, TRMT61B, SIRT3, RPAP2, MORN4, PIGL, TOX, SPAG16, SV2A, UBE2I, SOD1, TXLNA, TSTD2, TBC1D16, YY2, SIRT5, MICU1, SASH3, SLC2A9, MOB3A, POC5, RBMX, PRMT1, TMEM98, P2RY14, SGCB, ZSCAN2, PPP2R1A, TPM2, PSPH, REC8, TCEAL1, PSRC1, NUDT14, STAP1, SELP, POR, SORD, MEAK7, MRE11, TBXAS1, ZCCHC10, RANBP17, TEX9, TYW3, PAPSS1, NIT2, UBE3B, TMEM41A, MOCS2, PPFIBP1, MFGE8, TMEM231, NRM, PEX11G, SORBS3, PEMT, OXA1L
